Paper: PMC9085222
Gene lists read by software from the paper's tables and supplementary files (Rummagene). Names were converted to human gene symbols, whatever the organism studied; row order is not kept.

Column: aging-14-204021-s003.xlsx-Supp_Table_1-Supplementary_Table_1_List_of_MMP_genes_in_11_primate_species; aging-14-204021-s001.xlsx-Supp_Table_1-Supplementary_Table_1_List_of_MMP_genes_in_11_primate_species
Caption: each gene shares the same domain organization like that in human, except limited peptides (**Supplementary Table 3**)
Genes (17): MMP10, MMP12, MMP13, MMP14, MMP15, MMP16, MMP17, MMP2, MMP20, MMP24, MMP26, MMP27, MMP28, MMP3, MMP7, MMP8, MMP9

Column: aging-14-204021-s003.xlsx-Supp_Table_3-Supplementary_Table_3_Signal_peptides_and_Pfam_domains_in_primate_MMPs
Caption: each gene shares the same domain organization like that in human, except limited peptides (**Supplementary Table 3**)
Genes (16): MMP10, MMP12, MMP13, MMP14, MMP15, MMP16, MMP17, MMP2, MMP20, MMP24, MMP26, MMP27, MMP28, MMP3, MMP7, MMP9
